Paper: PMC7802202
Gene lists read by software from the paper's tables and supplementary files (Rummagene). Names were converted to human gene symbols, whatever the organism studied; row order is not kept.

Column: 12866_2020_Article_2073.nxml--Isolates
Caption: in Table 1. The 43 strains of different types of specimens were isolated from **2**  The ST types, resistant genotypes and resistant phenotypes of the 43 Klebsiella pneumoniae isolates K.pneumoniae isolatesK154K4K670K837K10K12K14K16K18K20K22K24K26K28K30K321436K34K36K38K40K4229
Genes (14): KRT38, KRT16, KRT1, KRT20, KRT40, KRT34, KRT32, KRT26, KRT10, KRT24, KRT36, KRT4, KRT14, KRT18
